Paper: PMC10562876
Source: Rummagene, which extracts columns of genes from supplementary tables. Genes are given as human symbols even where the study used another organism, and not in the table's order.

Column: mmc6.xlsx-Sheet1-GENE
Caption: × 10−6 in these robustness analyses, including GMNC, CRTC2, DENND4B, and GATAD2B (Figure 3; **Table S8**)  Table S8. Gene-wide significant associations with hippocampal NVC eveluated by five methods, related to Figure 3
Genes (8): CREB3L4, CRTC2, DENND4B, GATAD2B, GMNC, IL34, RPS27, SLC39A1
